Source: Rummagene, which extracts columns of genes from supplementary tables. Genes are given as human symbols even where the study used another organism, and not in the table's order.

Genes (8): SLC29A1 SLC25A1 SLC1A1 SLC30A7 SLC4A1 SLC7A5 ABCB6 SLC25A3
Column: 41598_2025_31224_MOESM1_ESM.docx-5-Protein_Name

Genes (16): SLC6A13 SLC6A1 SLC35A4 SLC44A1 ABCC9 SLC25A13 SLC19A3 SLC25A4 SLC30A9 SLC7A8 SLC30A7 SLC52A3 SLC2A4 SLC6A12 SLC19A1 SLC25A22
Column: 41598_2025_31224_MOESM1_ESM.docx-6-Unnamed_0

Paper: PMC12800244
